Paper: PMC6394693
Gene lists read by software from the paper's tables and supplementary files (Rummagene). Names were converted to human gene symbols, whatever the organism studied; row order is not kept.

Column: 10120_2018_859_MOESM1_ESM.xlsx-Sheet1-Unnamed_1
Caption: Supplementary material 1 (XLSX 13 KB)
Genes (42): ACKR3 ADCYAP1R1 ADRB2 AGTR1 AKT3 AOC3 APLNR AVPR2 BCHE CCKAR CHRM2 ENTPD1 F2R FYN FZD4 GALR1 GLP2R GPBAR1 GRIA1 GRPR GSTM5 ILK MLNR NMUR1 P2RY14 PIP5K1C PLB1 PLD4 PRKAA2 PRKCQ PTGDR PTGFR PTGIR PTGIS PTH1R RHOQ ROCK1 SMPD1 SSTR2 TACR1 ULK1 VIPR2
